Gene lists read by software from the paper's tables and supplementary files (Rummagene). Names were converted to human gene symbols, whatever the organism studied; row order is not kept.

Genes (156): ABCC5, ACSL1, ADAMTSL3, ADCY1, AKAP1, ANKRD13D, ANKRD52, AQP11, ARHGAP39, ARL5B, ARRDC3, ATAD5, ATP13A2, ATP1B3, AUTS2, BHLHE40, C12orf75, CAPN10, CBFA2T3, CCDC126, CCDC28A, CDADC1, CEBPA, CEBPB, CHIC1, CHPT1, CKS1B, CNIH1, CNOT6, COG3, CPS1, CREM, CRIM1, DAAM2, DENND10, DHTKD1, DUSP6, DYRK2, E2F3, E2F7, E2F8, ELOVL5, ENAH, ERRFI1, ETFRF1, EXO1, FAM13A, FAM241A, FANCE, FBXL3, FHOD1, GADD45A, GADD45B, GNPNAT1, GPT2, HDIP1, HECTD1, HNRNPA1, HPRT1, IFT56, INSIG1, IQGAP3, IQSEC1, IRAK1, ISOC1, KDSR, KLC2, KLHL8, LAMC1, LDLR, LMNB2, LRP10, LRP6, LRRC40, MAP3K1, MAPRE1, MAPRE2, MBNL3, MIA2, MYL6B, MYLK, MYOF, NFIA, NIT1, NOL4L, NRARP, NRBF2, NTN1, NUBPL, NUS1, PABIR1, PAN2, PANK1, PDK4, PER3, PGM2L1, PHAF1, PI4K2B, PIK3R1, PLEKHG2, PLK4, PMPCB, PNRC1, PPP1R14C, PPP1R3C, PPP2R1B, PRC1, PRDX3, PRKAB2, PTK7, PTP4A3, RANGAP1, RAPGEF4, RASGEF1B, RELN, RER1, RFWD3, RMND5A, RNF24, RSPO3, RTL8A, SCML1, SEC23A, SEC63, SEMA6A, SERINC5, SH3BGRL2, SLC25A6, SLC35D1, SLC38A1, SLC39A10, SLC7A2, SMAGP, SMOC1, SNTB1, SOX5, SOX9, SPRED1, STX6, SYBU, TACC1, TBC1D10B, TBX3, TEAD2, TESK2, TMED5, TMEM164, TRIP10, TSPAN9, UBAP2L, UBE2T, WNK3, ZFAND5, ZHX1, ZNF275, ZNF714
Column: Table_1.doc-0-symbol
Caption: Click here for additional data file

Genes (132): ABCC5, ACSL1, ADAMTSL3, ADCY1, AKAP1, ANKRD13D, AQP11, ARHGAP39, ARL5B, ARRDC3, ATAD5, ATP13A2, ATP1B3, AUTS2, BHLHE40, C12orf75, CAPN10, CBFA2T3, CCDC126, CCDC28A, CDADC1, CEBPA, CEBPB, CHPT1, CKS1B, CNIH1, COG3, CPS1, DAAM2, DHTKD1, DUSP6, E2F7, E2F8, ELOVL5, ERRFI1, ETFRF1, EXO1, FAM13A, FAM241A, FANCE, FBXL3, FHOD1, GADD45A, GADD45B, GNPNAT1, GPT2, HDIP1, HECTD1, HNRNPA1, HPRT1, IFT56, IQGAP3, IQSEC1, IRAK1, ISOC1, KDSR, KLC2, KLHL8, LDLR, LMNB2, LRP10, LRP6, LRRC40, MAPRE2, MBNL3, MIA2, MYL6B, MYLK, MYOF, NFIA, NIT1, NRARP, NRBF2, NTN1, PABIR1, PAN2, PANK1, PER3, PI4K2B, PLEKHG2, PLK4, PMPCB, PNRC1, PPP1R14C, PPP1R3C, PPP2R1B, PRC1, PRDX3, PRKAB2, PTK7, PTP4A3, RANGAP1, RAPGEF4, RASGEF1B, RELN, RER1, RFWD3, RMND5A, RSPO3, RTL8A, SCML1, SEC23A, SEC63, SEMA6A, SH3BGRL2, SLC25A6, SLC35D1, SLC38A1, SLC39A10, SLC7A2, SMAGP, SMOC1, SNTB1, SOX5, SOX9, SPRED1, STX6, SYBU, TACC1, TBC1D10B, TBX3, TEAD2, TMED5, TMEM164, TRIP10, TSPAN9, UBAP2L, UBE2T, WNK3, ZFAND5, ZHX1, ZNF714
Column: Table_1.doc-1-mRNAs
Caption: Click here for additional data file

Genes (210): AMBRA1, APOL1, ARNT, ARSA, ARSB, ATF4, ATF6, ATG10, ATG12, ATG16L1, ATG16L2, ATG2A, ATG2B, ATG3, ATG4A, ATG4B, ATG4C, ATG4D, ATG5, ATG7, ATG9A, ATG9B, ATIC, BAG1, BAG3, BAK1, BAX, BCL2, BCL2L1, BECN1, BID, BIRC5, BIRC6, BNIP1, BNIP3, BNIP3L, CALCOCO2, CAMKK2, CANX, CAPN1, CAPN10, CAPN2, CAPNS1, CASP1, CASP3, CASP4, CASP8, CCL2, CCR2, CD46, CDKN1A, CDKN1B, CDKN2A, CFLAR, CHMP2B, CHMP4B, CLN3, CTSB, CTSD, CX3CL1, CXCR4, DAPK1, DAPK2, DDIT3, DIRAS3, DLC1, DNAJB1, DNAJB9, DRAM1, EDEM1, EEF2, EEF2K, EGFR, EIF2AK2, EIF2AK3, EIF2S1, EIF4EBP1, EIF4G1, ERBB2, ERN1, FADD, FAS, FKBP1A, FKBP1B, FOS, FOXO1, FOXO3, GAA, GABARAP, GABARAPL1, GABARAPL2, GAPDH, GNAI3, GOPC, GRID1, GRID2, HDAC1, HDAC6, HGS, HIF1A, HSP90AB1, HSPA5, HSPA8, HSPB8, IFNG, IKBKB, IKBKE, IL24, IRGM, ITGA3, ITGA6, ITGB1, ITGB4, ITPR1, KIF5B, KLHL24, LAMP1, LAMP2, MAP1LC3A, MAP1LC3B, MAP1LC3C, MAP2K7, MAPK1, MAPK3, MAPK8, MAPK8IP1, MAPK9, MBTPS2, MLST8, MTMR14, MTOR, MYC, NAF1, NAMPT, NBR1, NCKAP1, NFE2L2, NFKB1, NKX2-3, NLRC4, NPC1, NRG1, NRG2, NRG3, P4HB, PARP1, PEA15, PELP1, PEX14, PEX3, PIK3C3, PIK3R4, PINK1, PPP1R15A, PRKAB1, PRKAR1A, PRKCD, PRKCQ, PTEN, PTK6, RAB11A, RAB1A, RAB24, RAB33B, RAB5A, RAB7A, RAC1, RAF1, RB1, RB1CC1, RELA, RGS19, RHEB, RPS6KB1, RPTOR, SAR1A, SERPINA1, SESN2, SH3GLB1, SIRT1, SIRT2, SPHK1, SPNS1, SQSTM1, ST13, STK11, TBK1, TM9SF1, TMEM74, TNFSF10, TP53, TP53INP2, TP63, TP73, TSC1, TSC2, TUSC1, ULK1, ULK2, ULK3, USP10, UVRAG, VAMP3, VAMP7, VEGFA, WDFY3, WDR45, WIPI1, WIPI2, ZFYVE1
Column: DataSheet_2.csv--Unnamed_0
Caption: Click here for additional data file

Genes (221): AMBRA1, APOL1, ARNT, ARSA, ARSB, ATF4, ATF6, ATG10, ATG101, ATG12, ATG13, ATG14, ATG16L1, ATG16L2, ATG2A, ATG2B, ATG3, ATG4A, ATG4B, ATG4C, ATG4D, ATG5, ATG7, ATG9A, ATG9B, ATIC, BAG1, BAG3, BAK1, BAX, BCL2, BCL2L1, BECN1, BID, BIRC5, BIRC6, BNIP1, BNIP3, BNIP3L, CALCOCO2, CAMKK2, CANX, CAPN1, CAPN10, CAPN2, CAPNS1, CASP1, CASP3, CASP4, CASP8, CCL2, CCR2, CD46, CDKN1A, CDKN1B, CDKN2A, CFLAR, CHMP2B, CHMP4B, CLN3, CTSB, CTSD, CTSL, CX3CL1, CXCR4, DAPK1, DAPK2, DDIT3, DIRAS3, DLC1, DNAJB1, DNAJB9, DRAM1, EDEM1, EEF2, EEF2K, EGFR, EIF2AK2, EIF2AK3, EIF2S1, EIF4EBP1, EIF4G1, ERBB2, ERN1, ERO1A, FADD, FAS, FKBP1A, FKBP1B, FOS, FOXO1, FOXO3, GAA, GABARAP, GABARAPL1, GABARAPL2, GAPDH, GNAI3, GOPC, GRID1, GRID2, HDAC1, HDAC6, HGS, HIF1A, HSP90AB1, HSPA5, HSPA8, HSPB8, IFNG, IKBKB, IKBKE, IL24, IRGM, ITGA3, ITGA6, ITGB1, ITGB4, ITPR1, KIF5B, KLHL24, LAMP1, LAMP2, MAP1LC3A, MAP1LC3B, MAP1LC3C, MAP2K7, MAPK1, MAPK3, MAPK8, MAPK8IP1, MAPK9, MBTPS2, MLST8, MTMR14, MTOR, MYC, NAF1, NAMPT, NBR1, NCKAP1, NFE2L2, NFKB1, NKX2-3, NLRC4, NPC1, NRG1, NRG2, NRG3, P4HB, PARP1, PEA15, PELP1, PEX14, PEX3, PIK3C3, PIK3R4, PINK1, PPP1R15A, PRKAB1, PRKAR1A, PRKCD, PRKCQ, PRKN, PTEN, PTK6, RAB11A, RAB1A, RAB24, RAB33B, RAB5A, RAB7A, RAC1, RACK1, RAF1, RB1, RB1CC1, RELA, RGS19, RHEB, RPS6KB1, RPTOR, RUBCN, SAR1A, SERPINA1, SESN2, SH3GLB1, SIRT1, SIRT2, SPHK1, SPNS1, SQSTM1, ST13, STK11, SUPT20H, TBK1, TM9SF1, TMEM74, TNFSF10, TP53, TP53INP2, TP63, TP73, TSC1, TSC2, TUSC1, ULK1, ULK2, ULK3, USP10, UVRAG, VAMP3, VAMP7, VEGFA, VMP1, WDFY3, WDR45, WDR45B, WIPI1, WIPI2, ZFYVE1
Column: DataSheet_3.csv--AUTO_GEN_SYM
Caption: Click here for additional data file

Paper: PMC8674813
